Paper: PMC7460865
Gene lists read by software from the paper's tables and supplementary files (Rummagene). Names were converted to human gene symbols, whatever the organism studied; row order is not kept.

Column: ijms-21-05781.nxml--Target_Molecule
Caption: the other structural proteins with their transcription factors or epidermal barrier function was reviewed (**Table 3**)  miRNAs associated with structural proteins of corneocytes and cornified envelopes or epidermal barrier functionDLX5DicerΔNp63αIL-13Rα1RRM2, CCR7HAS3, DEPDC1B, DEPDC1, NAMPT, DENND1B, ADAM19HAS3BCL2L2S100A7EGFR
Genes (6): BCL2L2, DICER1, DLX5, EGFR, HAS3, S100A7
